Paper: PMC9628788
Source: Rummagene, which extracts columns of genes from supplementary tables. Genes are given as human symbols even where the study used another organism, and not in the table's order.

Column: jmb-32-3-387.nxml--Unnamed_0
Caption: on the 10 co-expressed genes with a degree greater than 30 was listed in **Table 5**  Preferred top10 co-expression genes of metabolites of AACASP3BCL2TNFHSPD1RAF1MMP9IFNGHPRT1LDHADUT
Genes (10): ARMCX1, CDK4, CPA3, IRAK3, KIT, MYB, NREP, PPM1H, RAB13, RNASEH2A

Column: jmb-32-3-387.nxml--Gene_Name
Caption: on the 10 co-expressed genes with a degree greater than 30 was listed in **Table 5**  Preferred top10 co-expression genes of metabolites of AACASP3BCL2TNFHSPD1RAF1MMP9IFNGHPRT1LDHADUT
Genes (10): BCL2, CASP3, DUT, HPRT1, HSPD1, IFNG, LDHA, MMP9, RAF1, TNF
